Gene lists read by software from the paper's tables and supplementary files (Rummagene). Names were converted to human gene symbols, whatever the organism studied; row order is not kept.

Genes (5): AMH, BAAT, BRD2, PLOD1, SHBG
Column: mmc1.pdf-20-Unnamed_3; mmc20.pdf-49-Unnamed_3

Genes (5): ALB, BAAT, BRD2, PLOD1, TNNT1
Column: mmc1.pdf-24-X; mmc20.pdf-53-X

Paper: PMC12765851
